Paper: PMC9792578
Source: Rummagene, which extracts columns of genes from supplementary tables. Genes are given as human symbols even where the study used another organism, and not in the table's order.

Column: 41598_2022_26909_MOESM1_ESM.docx-0-Gene
Caption: in this study; 17 of them were found to be polymorphic (33.33%) (see Table **S1**)  Supplementary Information
Genes (19): ABCG1 ABCG2 ASIP BTNL2 CSN1S1 CSN2 DIO2 ESR1 GHR HCRT HSP90AA1 HSP90AB1 HSPA12A HSPA8 IGF1 IL1R1 IL2 STAT3 USP19

Column: 41598_2022_Article_26909.nxml--Locus
Caption: related to heat stress was selected, which included loci distributed on 18 chromosomes (Table **3**)  Selected SNPs used for studying thermotolerance adaptation genes in various sheep breedsLEPSOCS3PPARGASIPCSN1S1CSN2ABCG1ABCG2IGF1ESR1GNRH1DIO2BTNL2BTN1A1GHRSTAT1HSP90AB1HSP90AA1HSPA8HSPA12AHSPA4IL1R1IL2TRIL33STAT_PIAS3HCRTUSP19STAT3
Genes (27): ABCG1 ABCG2 ASIP BTN1A1 BTNL2 CSN1S1 CSN2 DIO2 ESR1 GHR GNRH1 HCRT HSP90AA1 HSP90AB1 HSPA12A HSPA4 HSPA8 IGF1 IL1R1 IL2 IL33 LEP PPARG SOCS3 STAT1 STAT3 USP19
